Paper: PMC3068704
Source: Rummagene, which extracts columns of genes from supplementary tables. Genes are given as human symbols even where the study used another organism, and not in the table's order.

Column: 3678.nxml--Cytokine_chemokine
Caption: by the Δact/ΔvasH mutant in the peritoneal cavity after 4 h of infection (Table **1**)  Cytokine/chemokine levels in the peritoneal lavages of miceConcentrations are in pg ml−1; mean±sd. nd, Not detected+ PBSEotaxinG-CSFGM-CSFIFN-γIL-1αIL-1βIL-2IL-3IL-4IL-5IL-6IL-7IL-9IL-10IL-12p40IL-12p70IL-13IL-15IL-17IP-10KCLIFLIXMCP-1M-CSFMIGMIP-1αMIP-1βMIP-2RANTESTNF-αVEGF
Genes (19): CALCA CCL2 CCL5 CXCL10 CXCL9 IL10 IL13 IL15 IL17A IL1B IL2 IL3 IL4 IL5 IL6 IL7 IL9 LIF VEGFA
